Gene lists read by software from the paper's tables and supplementary files (Rummagene). Names were converted to human gene symbols, whatever the organism studied; row order is not kept.

Genes (24): ACTR1A CALML6 CCSER1 CFL1 CHLSN CNNM2 DAB1 FOXP2 HEXIM1 KCNJ12 LIN28B LSAMP MAIP1 MEIS1 MFSD6 MSRA MYO1H NAB2 NAV1 PML PSMC3 SMAD5 TCF4 ZNF585B
Column: 12876_2024_Article_3173.nxml-Table_2-Nearby_gene

Paper: PMC10880338
